Paper: PMC9103201
Gene lists read by software from the paper's tables and supplementary files (Rummagene). Names were converted to human gene symbols, whatever the organism studied; row order is not kept.

Column: Table_1.docx-0-Sample_name
Caption: completed the experimental procedures, including KA injection and sample collection, on the same day (**Supplementary Table 1**)  Click here for additional data file
Genes (7): TLE1, TLE2, TLE3, TLE4, TLE5, TLE6, WT1
